Paper: PMC8719661
Gene lists read by software from the paper's tables and supplementary files (Rummagene). Names were converted to human gene symbols, whatever the organism studied; row order is not kept.

Column: pone.0262198.s017.xlsx-Table_S2-Unnamed_1
Caption: comprised of 829 genes on the Nanostring gene expression platform (NanoString Technologies, Seattle, WA) (**S2 Table**)  Overview of the customized NanoString panel with 829 CRC-associated genes, 7 negative controls, and 6 positive controls.(XLSX)  Click here for additional data file
Genes (809): RORC, BCL2, VEGFA, PYCR3, TTL, PDGFRA, CFTR, SPINK4, MSRB3, FAS, JMJD4, FUBP1, ABCA7, RALY, HLA-E, CSNK1A1, PTGER4, PAK2, SMAD7, STAT5A, MUC16, NUMBL, HMGCS2, SHCBP1, GZMA, PSME3, LAMP3, FLNA, KDM4C, MRPL53, RASIP1, FZD1, VIM, BLM, APC, PDGFRB, HEY1, CSNK1D, TGFB1, POLR3G, CD40LG, KDM3A, RPL23, TFDP1, RAB23, MYC, IL2RA, CD36, DCLK1, IL1B, GAS1, HHIP, HES1, CAPN2, MUTYH, LEF1, ELK1, NUMB, KREMEN2, BAG2, DLL4, BMP2, CX3CL1, TGFA, DOT1L, ABCB1, POFUT1, VAV3, EVC2, ACVRL1, XBP1, TNFSF9, TSC22D4, ERN1, CDK2, DTL, MUC1, IL6, CDCA7, RPS6KA1, DKK1, APLNR, FZD6, FZD2, CCNB3, PGK1, MITF, HSPD1, CIRSR, ROBO4, AXIN1, BMP4, DVL3, MDM2, E2F5, BMPR2, CCND1, KAT2B, IL7, TNIK, RAF1, SMAD3, ATM, GRB2, WIF1, FLT1, ACVR2A, RPL22L1, MMP2, MTHFD2, MCL1, WNT6, DPYSL2, CBL, CD4, WNT2, TSC2, LRP5, ZC3H13, HHEX, SLC34A2, KIR2DL4, MSH6, SNRNP70, SMURF1, CCR5, ABCC12, DSP, LGALS3, TEK, AKT1, KIAA1549L, ABCC6, TCF12, CD70, BRAF, KDM4B, NSD3, CD19, CDK6, SRC, COL10A1, CDCP1, BIRC5, DVL1, IGF1R, UNC5B, KRT23, DTX3L, RBL2, CRAT, TNS1, TNFRSF14, CCNE1, NCOR2, POU5F1, PSMD12, PLK1, BID, KDM5D, DUSP6, TFF3, MMP9, CD276, TNFRSF11A, MSLN, BGN, DNMT1, CTNNB1, GRB7, JMJD1C, IGF1, RCHY1, PTPRC, RBP7, WNT5A, MAPK3, LAMA4, DEPTOR, MUC2, ERCC1, STEAP1, BAX, TYMS, CHEK2, AKT2, DKK2, ID1, CDH13, MACC1, WNT8A, ROCK1, SLIT2, FANCI, SMAD1, CCNE2, LGALS12, SMAD5, SQLE, CA4, WNT3, TP53INP1, PABPC3, PVR, FBXW7, INPP4B, PLEK2, MST1R, CLC, CDHR1, KREMEN1, RHOA, TLL1, LRP6, BRD1, PPP2R1A, PCSK1, GPC6, CDKN2B, BLTP1, GALNT10, EPS15, LIMK2, LGALS8, RAB7B, MCTS1, TET2, IGFBP3, PPM1D, MSN, PTGER2, PSMB9, CYP1B1, PSEN1, APAF1, SHISA5, CIAO3, TAC1, PAK4, GATA3, FAT4, CDK5, ABCC5, ABCB7, SFN, DVL2, SOX9, TCN1, MYBL1, CDC6, DLC1, NOTCH3, MLH3, SIAH1, EREG, SPRY2, ABCG1, BTK, ERBB3, ARHGEF10, PTCH1, CTBP1, WNT10A, HIF1A, AKT1S1, COP1, BHLHE41, SHH, CDKN1B, LGALS4, JUN, SHC3, PPP2CA, CAV2, PRPF31, SS18, SRD5A1, NRG3, CDKN1A, TMEM64, FZD5, PAK1, CD93, NRG2, TCF7, MICB, SCD5, ATAD2, CD247, TRPS1, SMAD2, TCF3, KLRK1, NOTCH1, TCF4, NRP1, MET, ACVR1C, NKD1, SP5, DLL1, KMT2A, WNT9A, SMAD9, SMAD6, GAPDH, ERBB2, TNFRSF4, FZD3, IGFBP1, GMNN, ITGA5, SOX11, NOTCH2, STAT2, VEGFC, SOX18, ADGRB1, EPHA4, PODXL, PSIP1, PCDH17, ABCA3, CCL22, GZMK, SPARC, GALNT2, KDR, TET3, FGFBP1, EPCAM, CTLA4, TNFRSF21, MDM4, TAP2, RAD51C, PSD3, ABCB10, PTPN11, EPG5, SMURF2, KDM1A, PTCH2, ZIC2, GLI1, MYBL2, MAP4K1, AXIN2, ABCE1, CDH3, DTX4, PMM2, DDX21, GLI2, SNW1, CASP8, ABCA1, MAML2, SCAND1, PECAM1, MFNG, IRAG1, IL1RN, EGF, PROK1, PIM1, HPRT1, ZMYND8, CCND2, PCM1, COL6A3, SERPINB13, IDO1, GADD45B, TOP1, PTRH2, SASH1, PSENEN, GTSE1, CYCS, GCNT1, EI24, MAPK1, NAA60, TGFBR3, PLAAT4, CD28, FRAT1, PDZK1IP1, CHEK1, CEL, BRPF3, KRT19, ETV5, CXCL12, HSPH1, SPP1, RBL1, TNFRSF10C, PROM1, GOLM1, APCDD1, LGALS9, ACVR1, LGALS7, DDB2, KDM2B, HPCAL1, BTC, CXCR4, GUSB, DTX2, ACVR2B, PLVAP, PIK3R1, SFRP2, GPC4, ATOSA, CD8A, FBXW11, WNT3A, MTOR, WNT2B, YPEL2, PFN2, CD34, E2F4, SORL1, KIF13B, CD274, MAML1, NSD1, IL17A, MYCT1, FAT3, TXNL1, LRP8, ABCD3, ST3GAL2, LY6G6D, EZH2, NRG4, AMER1, LIFR, CA1, LFNG, CXCL9, NELL2, SMG8, LGALS13, PYCARD, DTX1, RBPJ, GINS2, IGF2, TAP1, ST6GAL1, ANGPT1, FOS, PMS2, CDCA5, CASP9, ELP2, PRMT1, NKX3-1, SRF, ESM1, EPPK1, TET1, KIT, ADAM17, RPS6KB2, DMD, FXYD5, TSC1, MAML3, EGFL7, FCGRT, IL21, LY6E, CKS2, CDKN2A, APOL6, COL18A1, CCNG2, TNFRSF9, CTBP2, ENG, VCAM1, IFI27, COL4A2, MMP17, EPS8, ABCB8, FOXP4, GNG11, CRYAB, CLTC, PRKACB, CDK8, PMAIP1, GALNT17, RRM2B, SLC35H1, TIAM1, COL5A2, RGS2, BNC2, GLI3, PHLPP2, GADD45G, TGFBR2, MS4A12, LTF, RRM2, KCNE3, PFDN4, CTPS2, TNFSF10, RSPO2, MTHFD1L, B3GNT2, ETS1, CXCL10, PRPF8, EFNB2, RPS6KA5, RSPO3, PTPRB, CCND3, CDCA7L, SERPINE2, SMO, TFRC, CENPM, DUSP18, E2F1, BCL2L11, TNF, ERN2, LGALS1, MGAT5, RNF128, CDC25A, FZD4, MAP2K1, ABCF1, IFNG, ARID1A, TNFSF4, CBLC, SERPINB5, TP53, HEYL, CD44, ACSL6, CXCL13, THBS1, CDH5, ADGRL4, EDNRB, PSEN2, SUFU, PIM2, RPS6KB1, FAT2, PRND, VEGFB, STEAP3, REG4, SDK1, CSNK1G3, KDM2A, SLC39A6, KDM3B, TIFA, FOXO3, SPIDR, FOSL1, CSNK1E, NAV3, LRP4, MEF2C, ABCA5, ABCC4, ABCB6, SKP1, KDM5A, MYH8, ECT2, STK36, HGF, ASNS, VPS33B, BTG3, CEMIP, MSH3, ABCC1, CCR7, MTHFD1, NID2, MSH2, ETV4, TIGIT, WNT11, MCAM, KDM4A, RFNG, ABCC2, WNT4, EHF, SESN2, ANGPT2, WNT7B, NID1, CD163, ARHGDIB, MLH1, ABCC9, RHOJ, PIP4P1, CTNNBIP1, CLCA4, PDCD1LG2, CXCL8, TGFB2, FOXP3, TNFRSF10B, CDK4, MZT2B, ID2, PLEKHB1, LGALS2, JAG1, RASGRP3, GSK3B, CXCR3, NCSTN, AREG, CXCL1, ZNRF3, LGR5, CFB, PRKACA, ABCD1, SHC1, CD82, RAD54B, ZEB2, ZG16, SP2, CCL5, FGFR2, EFNA1, BMPR1A, HDAC2, FN1, IRS2, FZD8, PTEN, PIK3CA, IL2, JAG2, ICAM2, CALD1, EGFR, MYB, KDM5C, MEST, AKT3, NRAS, UBE2T, CSNK1G2, CASP3, PRF1, TRAF5, ERBIN, BMPR1B, PSMB8, PRPF3, TP73, NEIL2, CSF3R, ATR, HBEGF, SNRNP200, RASEF, ERCC2, PRPF6, SESN1, SERPINE1, TPR, SMAD4, ABCD4, ABCF3, LAG3, PCDH12, SESN3, FZD7, PGF, TCF7L2, ABCF2, CASP8AP2, ABCA2, PTPRO, IRS1, TBC1D32, SETD6, CD226, DKK4, TGFB3, PPP2CB, PHF19, NARS1, DHX40, PRKX, AHNAK, DTX3, RNF13, KCNMA1, NRG1, EP400, STK11, ARHGAP8, HAVCR2, EPHB4, KAT2A, PHLPP1, TGFBR1, NOTCH4, SDHA, GRM7, ABCC3, ASCL2, ZBTB10, NRP2, MGP, IL17F, MMP10, DDX55, CSNK1G1, GPR143, SMG5, ZMAT3, GZMB, BTLA, PERP, MICA, ENTPD1, FCRL5, ARID3A, ACVR1B, AIFM3, ZEB1, CDC45, IHH, HDAC1, CDK1, ERBB4, NDUFB11, PIM3, FZD10, HRAS, APLN, KDM5B, CCNB2, CDH1, GALNT14, ALK, HSPA4L, BCL2A1, TCF7L1, KRAS, FRAT2, ABCC10, NF1, APH1A, KLF4, KMT5A, CCNB1, GREB1, TBX21, WNT5B, IKZF2, COL4A1, GADD45A, DUSP1, NSD2, ABCG2, NRXN1, CCL2, CD40, RBX1, NPAS2, DIDO1, BPNT2, CCL28, MT1E, ITGAM, CD8B, LDHB, BTRC, MMP3, PTGS2, RPRM, PLAGL2, APPBP2, CD3E, IL22

Column: pone.0262198.s021.xlsx-Table_S6-Gene_Symbol
Caption: We identified a highly prognostic de novo signature, referred to as the AVANT signature (**S6 Table**)  Prognostic signature specification including genes, model coefficients, and the biology captured by each signature gene.(XLSX)  Click here for additional data file
Genes (53): ABCC9, ANGPT1, DTX2, GMNN, SP2, REG4, CD28, HBEGF, CDK2, RGS2, GZMB, IGFBP3, IGFBP1, E2F1, FOS, TAP1, TP73, CENPM, KDM5D, FLT1, TCF12, DNMT1, CDKN1B, CDK6, RHOA, CDCA5, SPP1, SMAD9, APCDD1, POU5F1, RPS6KA1, KDM1A, RPL23, MAPK3, CD36, TNF, SCD5, CRYAB, EPHA4, SHISA5, CXCR4, FCRL5, MLH1, TLL1, HEYL, PDCD1, CXCL1, SMAD3, PCSK1, DTX1, AXIN2, GALNT17, SERPINB13
